Paper: PMC11172026
Source: Rummagene, which extracts columns of genes from supplementary tables. Genes are given as human symbols even where the study used another organism, and not in the table's order.

Column: diagnostics-14-01182.nxml-Table_2-a
Genes (19): BACE2, CNTFR, CNTN4, DENND2B, DUOX2, FRMD1, HINFP, IFITM3, LCN2, NFKBIZ, PAQR5, PARP8, PLS3, RNF135, S100A11, SFXN1, SLC38A4, SLC6A14, STBD1

Column: diagnostics-14-01182.nxml-Table_5-PotentialGene_Biomarkers
Genes (6): DENND2B, IL33R, MMP14, NAAA, PANK1, VWF
